Source: Rummagene, which extracts columns of genes from supplementary tables. Genes are given as human symbols even where the study used another organism, and not in the table's order.

Genes (12): DARS2 DHFR ERBB2 HMMR MMP14 MTOR PGK1 POLE2 PPP2CA TK1 VARS1 VDAC1
Column: 12920_2020_Article_681.nxml--Name
Caption: ninety-eight complete clusters and their members can be found in Additional file 1. All **3**  Statistics of top-ranked drug targets. Column 2: Ranks by SCNrank Column. 3: cancer drug target information. Column 4: average expression values in tumor tissue samples. Column 5: average expression values in normal tissue samples. Column 6: log2 fold change of expression differences between tumor group and tissue group. Column 7: T value from T-test between tumor and normal group. Column 8: P-value from T-test between tumor and normal group. Column 9: gene essentiality value (cell survival rate at T3 versus at T0). Positive values and negative values indicate an enhanced and reduced cell survival rate respectively in vitroPGK1POLE2HMMRVDAC1PPP2CADARS2TK1VARSDHFRMMP14ERBB2MTOR

Genes (367): ABCC1 ABCC10 ABCC3 ABCC5 ABCG1 ACACA ACSL3 ACSL4 ACVR1 ADORA2B ADSS2 AHR AK4 AKR1B1 ALAS1 ALDH1A3 ALKBH2 ALOX5 ANO1 ANXA1 ANXA2 APAF1 APOE ASL ASPH ASS1 ATF2 ATIC ATP2C1 ATP6V1B2 B4GALT4 BCR BLVRB C1R C1S C3 CA13 CA5B CACNA1C CACNA2D1 CACNB3 CAD CASP3 CBR3 CCND1 CD1A CD55 CD86 CDA CDK2 CDK6 CEACAM1 CHRNA1 CHUK COL1A1 COL1A2 COL3A1 COMT COX7B CP CRABP2 CSF2RA CTSD CXCR4 CYB5R3 CYBA CYBB CYP1B1 CYP24A1 CYP26A1 CYP27A1 CYP51A1 DARS1 DARS2 DDAH2 DDR1 DDR2 DGUOK DHFR DLG4 DNMT1 DPYD EBP EDNRA EGLN2 EGLN3 ELOVL4 EPHA2 ERBB2 F12 F2R F3 F5 FABP6 FCER1G FCGR2B FDPS FGF1 FGF2 FGG FN1 FRK FTH1 FTL GABRD GABRE GABRP GANC GGH GGPS1 GJA1 GLO1 GLRX2 GMPS GPRC5A GPX1 GPX2 GPX4 GPX8 GRB2 GRIN2A GSK3B GSS GSTO1 GSTP1 HAPLN3 HARS1 HDAC1 HDAC2 HDAC9 HIF1A HLA-DQB1 HMGCR HMMR HNMT HPGDS HPSE HRH1 HSD11B1 HSD17B1 HSP90AA1 HSPG2 IARS2 ICAM1 IFNAR2 IFNGR1 IFNGR2 IGF2R IGFBP3 IGFBP7 IKBKB IL1R1 IL1RN IMPA1 ITGAV ITGB1 ITGB2 ITPR3 KCND1 KCND2 KCNK1 KCNK2 KCNK6 KCNMB4 KCNN4 KEAP1 KRT7 KRT8 KYNU LAYN LDLR LRP1 LYZ M6PR MAP2K1 MAP4 MAPK11 MAT2B MET MGST3 MMP1 MMP10 MMP11 MMP12 MMP13 MMP14 MMP16 MMP2 MMP28 MMP7 MMP8 MMP9 MR1 MSRB2 MTFMT MTOR NADSYN1 NAE1 NAGK NAT1 NCF2 NID1 NISCH NME1 NNMT NPR2 NPR3 NQO1 NRP1 NT5C NT5C2 NT5E OGFOD1 OXCT1 OXTR P2RY2 P4HA1 PAICS PANX1 PARP3 PCYT1A PDE10A PDE11A PDE1A PDE4D PDGFRA PGK1 PGRMC1 PLA2G4A PLAT PLAU PLAUR PLIN3 PLOD1 PLOD2 PLOD3 POLB POLE2 POLE4 POR PPARD PPARG PPIA PPIC PPIG PPIH PPP2CA PRDX5 PREP PRKAA1 PRKCA PRKCI PRKDC PRNP PROCR PROS1 PSMB1 PSMB2 PSMB5 PSMB8 PSMB9 PSMD1 PSMD2 PTGER2 PTGIS PTGR2 PTGS1 PTGS2 PTK6 PTPN1 PTPRE PYGL RAC1 RALBP1 RARB RARG RARRES1 RB1 RDH11 REN RRM2 RRM2B S100A2 S100A4 S100P SAT1 SCNN1A SDS SEC14L2 SERPINB2 SLC12A2 SLC12A7 SLC16A1 SLC16A3 SLC16A4 SLC16A5 SLC16A6 SLC1A1 SLC25A12 SLC25A13 SLC25A29 SLC25A32 SLC2A1 SLC44A1 SLC44A2 SLC44A4 SLC47A1 SLC5A6 SLC6A14 SLC6A8 SLC7A5 SLCO1B3 SLCO3A1 SLCO4A1 SMS SOD1 SPTLC1 SPTLC2 SQLE SRD5A1 SRD5A3 ST14 STS SUCNR1 SV2A SYTL4 TAP1 TARS2 TBXAS1 TCN1 TDO2 TFPI TFRC TGFB1 TGM2 TK1 TLR2 TLR7 TLR8 TNFAIP6 TNFRSF1B TNFSF11 TNFSF13B TNNC1 TNNC2 TOP1 TOP2A TRPM8 TSPO TUBA1A TUBA4A TUBB TUBB3 TUBB4B TXNRD1 TYMP TYMS UGCG UMPS UPP1 VARS1 VCAN VDAC1 VDR VKORC1L1 WARS1 YARS2
Column: 12920_2020_681_MOESM1_ESM.xlsx-S2-Target_Name
Caption: samples across three groups are used in this study, including 92 PDAC cell-line samples, **1**  Additional file 1. Information of all samples, identified clusters and ranked targets: S1: sample annotation; S2: complete ranked target list; S3: identified clusters and their members; S4: targets with clusters

Genes (197): ADAMTS6 AHNAK2 ALOX5AP ANLN APCS APOE APOL1 AQP5 BCL2A1 BMP4 C19orf33 C4BPB C5orf46 CCDC106 CCP110 CD58 CDH3 CDK2AP1 CEACAM5 CEACAM6 CFH CHIC2 CHMP6 CHST1 CHST7 CILP2 CKS1B CLDN18 CLIC3 COL10A1 COL11A1 COL17A1 CP CPT1C CRISPLD2 CST1 CXCL5 CYP1B1 CYP26A1 DAGLB DDA1 DDB1 DHRS9 DIAPH2 DKK1 DLX5 DPYD DUOX2 DUS4L DYNLL2 ECT2 EDC4 F2RL2 F5 FANCL FANK1 FGFBP1 FGG FHOD3 FOXL1 FOXS1 GABRP GJB2 GLIS2 GOLM2 GPR87 GPRC5A GSDMB HK2 HLA-DQB1 HLA-E HOXA10 HOXA13 HOXA5 HS3ST1 IGF2R IGFBP1 IGFL2 IL20RB INHBA INPP4B ITGA1 ITGA2 ITGA3 ITGA5 ITGAV ITGB6 KCNN4 KCTD10 KLK10 KLK7 KRT15 KRT16 KRT17 KRT19 KRT23 KRT6A KRT6B LAMC2 LCN2 LEMD1 LPCAT1 LRRC49 LY6D LYPD3 MAP1B MAT2B MFHAS1 MIA MMP11 MSLN MSR1 MUC16 MUC4 MUC5B MXRA8 NDNF NMU NQO1 NRG3 NSRP1 NUCKS1 NUP62 ODF2L PHACTR3 PHLDA2 PI3 PKDCC PLAU PMAIP1 PPP3CA PREP PRRX1 PRRX2 PSCA PTPN14 RAB22A RAB8B RAPH1 RASAL2 RHBDL2 RLF RND1 RSAD2 RSRC2 S100A2 S100P SCEL SDR16C5 SERPINB2 SERPINB3 SERPINB4 SERPINB5 SERPINB7 SFN SFTA2 SGPL1 SHISA2 SLC13A5 SLC17A5 SLC44A4 SLC4A11 SLC6A14 SLC7A6OS SLCO1B3 SLPI SMAGP SPRR1B SPRR3 STRA6 SULF1 TAP2 TIAL1 TIMM50 TIMP3 TLCD2 TMEM128 TMPRSS4 TNFRSF11B TNFRSF1A TNNC1 TNNI2 TNNT1 TRAPPC4 TRIM29 TSPAN1 TTC23 TUBA1C UNC5A VCAN VMO1 WFDC1 WFDC2 ZBED2 ZC3H12A ZIC2 ZNF836
Column: 12920_2020_681_MOESM1_ESM.xlsx-S3-Genes

Genes (97): AAGAB ADAM10 ADCY8 AHR ASPN ATP2C2 BMP2K BPIFB1 BTG3 C1orf54 CDCA4 CEBPB CEP55 CFI CKAP4 CKLF CLDN2 COPG1 CRISPLD1 DDX39A DENND10 DENND2B DENND2D DNAAF11 DONSON DUOXA2 DYNC1I2 ELF3 ENO1 ENO2 FGF11 FHL2 FOXF1 FOXN2 GABPB1 GCNT3 GNA15 GPC1 HOPX HOXA11 HOXB2 IFT172 IGFBPL1 IL1RAP ITGAM ITGB4 KDM1B KIF7 LAPTM5 LIPH LPCAT2 LRRC15 LRRC20 MAPK11 MATN3 MMP10 MMP12 MMP7 MOB1A MRPL13 NPC1 NXF3 PABIR3 PHF20 PLEKHF1 PPIG PSMB6 PSMB9 PSMG3 PYGB QSOX1 RAD1 RAD51AP1 RASA1 RPS25 SALL4 SCPEP1 SEMA7A SIPA1L2 SP140L SREBF1 SV2A TDG TIMP2 TM2D1 TMEM158 TNFRSF12A TUBA1B UBA6 USP18 VMP1 WNT10A ZCCHC14 ZEB1 ZGPAT ZNF117 ZNF532
Column: 12920_2020_681_MOESM1_ESM.xlsx-S3-Unnamed_2

Genes (93): ALYREF ANXA10 AP1S1 ARL13B ARL6IP1 ATL1 ATXN1 BTBD16 C21orf91 CAPZA2 CD86 CEP76 CFB COL6A1 COL8A1 CPLX1 CRKL CST2 CST6 CTSH DLGAP5 DSCC1 DSE DYNC2LI1 EBP EEIG2 EGR2 EMP3 EXTL3 FAM91A1 FCER1G FKBP14 GARRE1 GCKR GNG5 HDGF HERC4 HLA-C HOXB6 KYNU LAMB3 LGALS3 LPCAT4 LRRN1 MOB1B MRPL19 NCAPH NEURL1B NHS NOX4 NPC2 OLR1 PABIR2 PALLD PCDH20 PELO PHC2 PHLDA3 PLSCR1 POC1B POGK PPHLN1 PSMB2 PSMB5 PSMB8 PTPN12 PTPRR RBCK1 RBM22 RNF175 S100A11 S100A14 SESTD1 SFRP4 SIRPA SLITRK6 SRD5A3 SRFBP1 SSB TMEM154 TMEM200A TOP2A TPD52L2 TPGS1 TPI1 TTC39B VILL VNN2 XXYLT1 ZCCHC24 ZNF599 ZNF846 ZPLD1
Column: 12920_2020_681_MOESM1_ESM.xlsx-S3-Unnamed_3

Genes (91): ADSS2 ALKBH6 AMMECR1L AP1AR BIK BLTP3B BMAL2 C8orf48 CAPZA1 CARHSP1 CBX8 CD276 CDH26 CNTNAP3 COL1A2 COL6A3 CST4 CSTA CYSTM1 ENTPD1 ETHE1 FAM111B FBN2 FN1 FOXF2 GGA3 GPN3 GPR143 GXYLT2 HARS1 HARS2 HECW2 HLA-B HLA-DMA HMCN1 HMGB1 HOXB7 HOXC9 HSPA1A ILDR2 ITGA10 KCNK1 KLC1 KLHL7 KNTC1 LAMP5 LAT2 LETM2 MACROD2 MANBAL MCM4 MED18 MMP1 MOXD1 MTM1 MTMR11 NCAPG NEDD9 OIP5 PDZRN3 PHACTR2 PPFIA2 PPT1 PSMA1 PSMB1 PSMB4 RELT RFC2 RPA4 RRM2B S100A10 SAMD8 SAP30 SLC5A3 SNRNP200 SOD2 SP100 SRCAP SRD5A1 STAMBPL1 SYNGR4 TAGLN THBS2 THYN1 TLCD3A TNFSF4 TSN TUBB VANGL1 WDR72 WNT4
Column: 12920_2020_681_MOESM1_ESM.xlsx-S3-Unnamed_4

Genes (91): ABCF3 AK1 AMMECR1 BEAN1 CALM2 CBR3 CCL20 CD1A CDYL CELSR3 CHMP5 CLIC1 COL1A1 COMT DHX8 DNASE1L1 DOK5 DYNLL1 EED EFHC2 EIF1AD EMP2 EPHX3 FAT1 FCHO2 FKBP15 FRYL GAD1 GAS2L3 GET1 GPBAR1 GREM1 HLA-F HOXA3 HOXC6 ILF3 KCTD20 KLHL5 KLK6 LIN7A LRRC31 MBOAT2 MED30 MIS18A MMP13 MMP16 MMP2 MYADM NAALADL2 NLRP2 NREP NTM OTUB2 PCDH18 PDE11A PFKM PGK1 PNMA2 POSTN PPFIA1 PRR5L PSMB3 PTK6 PURG RALBP1 RELB RSF1 S100A16 S100A6 SCO1 SGIP1 SH3KBP1 SLC12A7 SLC17A9 SLC35F5 SNAPC1 SPATA18 STEAP1 TFF1 TM2D3 TMA16 TMEM151A TMEM160 TRAPPC5 TTC13 TTYH3 UBAC1 ZNF217 ZNF300 ZNF519 ZNF703
Column: 12920_2020_681_MOESM1_ESM.xlsx-S3-Unnamed_5

Genes (89): ABLIM3 ADAM12 ANKFY1 ANKRD10 ANP32E ANXA1 ANXA6 AP2B1 ARK2N ASL BUD13 CAMK2D CCL18 CCN6 CDA CDCA2 CEP170 CHSY3 CLEC4A COL18A1 CRABP2 CRIP1 CYTH3 DAPK1 DSN1 DST EPHX4 ESYT2 FGFR1OP2 FNDC4 FSTL1 GJB5 GJC1 GLO1 GNB4 GPATCH1 GPX2 H1-3 H2BC21 H4C5 HS3ST3A1 HSD17B14 IGFBP3 IMPACT ISG20L2 KIF3C LRP5 MMP28 MPZL1 MPZL2 MRPL14 NANP NAT1 NCOA2 NRBP1 PARPBP PLA2G7 PLOD3 PLXDC1 PPIL1 PRNP RALY RIPK2 RNF8 ROCK1 RPS20 SCD SH3PXD2A SIAH1 SLCO4A1 SNX6 SORCS2 SRRD STS STYK1 SUCNR1 SYT8 THRAP3 TLCD1 TMEM165 TRAPPC6B TTF2 UBAC2 UTP15 VPS28 XYLT1 YWHAG ZNF263 ZNF304
Column: 12920_2020_681_MOESM1_ESM.xlsx-S3-Unnamed_6

Genes (85): ACACA ADAM8 ARHGAP42 BAG3 BCL2L1 C1orf53 C5orf34 CACNA2D1 CDCA3 CDH6 CDR2L CHRNA1 CHSY1 CLDN23 CMPK2 COL12A1 COL5A2 COL6A2 CTHRC1 CTTNBP2NL DCBLD1 DDX31 DNMT1 DOCK9 DROSHA EAF1 FAH FAM20C FBXO38 FCHSD1 FJX1 FOXM1 GALC GALNT10 GCHFR GEMIN2 GPATCH2 IFI6 IFIH1 KIDINS220 KIF2A KLF7 KLHL2 LIF LYZ MGST3 MRPL15 NALF1 NEFH PCSK5 PDCD6 PDLIM4 PEDS1 PFKFB3 PLBD1 PLOD2 PPA1 PPIA PPP1R3D PTGR2 PXDN RACGAP1 RAPGEFL1 RNF6 RPL39L SAMSN1 SHOC2 SKI SKP2 SYAP1 TAP1 TEAD3 TFCP2L1 TK1 TMEM62 TP53I3 TRMT11 TRPM8 TTC22 UBL5 USF1 VPS13C YWHAH ZNF142 ZNF623
Column: 12920_2020_681_MOESM1_ESM.xlsx-S3-Unnamed_7

Genes (84): ABCA12 ACTB ADAMTS12 ADORA2B AGR2 AMIGO2 ARL6IP5 AUTS2 BMS1 BNIP3L BRIP1 CALHM2 CAPZB CCRL2 CDCA5 CHMP4B CHST14 CIT CNRIP1 COL5A1 COPS8 CYP24A1 DBR1 DUT DYRK2 EFCAB7 EPB41L1 EPHA4 FGD5 FNDC3B G3BP2 GEM GPR19 H2AC11 HDAC7 HEATR5A HNRNPF HOOK3 HSD11B1 JAKMIP3 KBTBD2 KREMEN2 LGR5 LRIF1 LYPD1 MAP1S MMP9 MPHOSPH6 NFU1 NIT2 NLRP3 NSUN2 OSTF1 PIN1 PKIA POU2F3 PPP1R12A PSMA2 PSMD3 PTPRK RCN2 SAMD5 SEC14L2 SIRAL1 SKA2 SLC35F2 SLC5A6 SLC7A5 SRPX2 STK16 TAFA5 TGFB1I1 TGM2 TIMP1 TMEM50A TMEM54 TPM4 UQCRH VWA1 WARS1 WNT2 YWHAB ZNF654 ZNF670
Column: 12920_2020_681_MOESM1_ESM.xlsx-S3-Unnamed_8

Genes (84): ACTR6 ADCY7 AGR3 ALKBH8 ANGPTL2 ANKRD6 AP3M2 ARPC5L CAP1 CCAR1 CDC42EP3 CEP72 CLEC2B CTNNA1 CXCL3 DEDD DEPDC1B DIS3 DKK2 DOCK1 DTL EN2 ENOX1 EREG FIBIN GLI2 GPNMB H2AC25 HPGDS ICAM1 IFI35 IFT81 ILDR1 ISL2 ITGB8 LAMB1 LSM5 MAML2 MICA MIEN1 MLKL MXD3 NAPG NBL1 NMT1 NUP155 PCNA PLA2R1 POLM PSMA6 PSMD2 PSORS1C1 PSPC1 RCC1 RGS10 RNF183 RPL30 RPP40 RSKR RSRC1 SACK1A SAMD9 SCARF2 SHH SLC6A6 SNRNP40 SNRPD1 SOD1 STRN SYTL2 TBC1D10A TEX30 THADA TMEM204 TMEM33 TMEM45A TNFRSF19 TWIST1 WDR19 ZBED4 ZBTB7A ZBTB7C ZNF597 ZNRF1
Column: 12920_2020_681_MOESM1_ESM.xlsx-S3-Unnamed_9

Genes (83): ABHD2 ABI1 AEBP1 ALDH1A3 ALKBH2 ANKRD34A APBB2 APOL2 BLVRB BMP1 BYSL CALD1 CAPN8 CCDC22 CDADC1 CDCA7 CSF2RA CYFIP1 DHX16 DTX3L EGLN2 FMNL3 FOXRED1 GABRE GNL3L GRPEL2 H1-4 HDIP1 HOXC10 IL15 KCNS3 KDM2A KLHL21 KLHL23 LAMA3 LONP1 MAD2L1 MGP MUC12 MUS81 MX1 NFE2L2 NOG NPR3 NPTN NR2C2AP NT5DC2 PAQR4 PATL1 PCNT PDGFC PKP4 POLR1F PSMA7 PSMD7 PTGIS PYCARD RIN3 RPGRIP1L SAE1 SDS SMPD2 SPP1 SPRED1 STOM TBC1D19 TBXAS1 TFDP1 THAP3 TM2D2 TMEM167B TMEM17 TP53BP2 TRNP1 TTC9 TTLL12 UTP3 UTP6 WBP4 ZBTB1 ZNF211 ZNF691 ZNF83
Column: 12920_2020_681_MOESM1_ESM.xlsx-S3-Unnamed_10

Genes (81): ACAT2 ADAMTSL4 AMPD3 ANXA7 APBA3 APEX2 B3GNT5 BST2 C3orf38 CCDC24 CCDC89 CCL26 CCNF CDC42EP2 CERS5 CHMP1A CIMAP1B CUEDC1 CXCR4 DDX60 DPY30 ECD EFEMP1 EFHD1 EPN2 EXOSC10 FBXO45 FKBP10 G3BP1 GLT8D2 GPC6 GPR173 GSTO1 HOXB3 IFT56 IGF2BP3 IGFBP6 IL18 IL4R ILRUN KCNE3 KCTD21 LAPTM4B LGMN LOXL3 MCU NADSYN1 NCOA7 NUDCD1 NUP50 NUSAP1 ODF2 PALM PDCL PIEZO2 PLAT POLE4 PPP1R13L PUS7 RAB40A RAD21 RUSC2 SBF1 SMAD6 SNX30 SPOCK1 SPRED2 TIGD1 TNFSF10 TRERF1 TRIM59 TWSG1 VAC14 VOPP1 WDR47 XRCC4 XRCC6 ZBED5 ZDHHC20 ZNF146 ZNF84
Column: 12920_2020_681_MOESM1_ESM.xlsx-S3-Unnamed_11

Genes (81): AEBP2 AKR1B1 ALPK1 ANKFN1 ANKLE2 ANKRD36C AP1S3 APOL6 ARID5A ARL4C ASAP1 BFSP1 C1D C8orf33 CCNA2 CDH11 CEBPZ CHST13 CLEC7A CLINT1 CYBB DDX5 DLG5 DPH3 DUOXA1 EHBP1L1 ESYT3 ETV1 FAM32A FBXL19 FDFT1 FKBP1B FOXD1 FRS3 GAB2 GEMIN6 GLIPR1 GPKOW HSD17B1 HSD17B11 IFI44 IGF2BP2 KANSL3 KLK8 LLGL1 LOXL1 LRRC32 LRRC57 LY6E MAP3K3 MED24 MNDA MOB2 MRAS NFKBIE NPL NUF2 NUP133 PFKP RAB25 RAB5A RIN2 S100A4 SBNO2 SLC16A6 SQLE STK10 TARS2 THAP11 TIMMDC1 TMC5 TMCC1 TMEM107 TNFAIP2 TOPORS UNC5B ZC3H12B ZNF143 ZNF382 ZNF416 ZNF7
Column: 12920_2020_681_MOESM1_ESM.xlsx-S3-Unnamed_12

Genes (81): ABCB6 ACTR3 ADAM17 ANKH ARL15 ARL9 ARRDC1 ATOX1 B9D2 CDC42EP5 CELSR1 CRTC3 CSNK1G3 CYP27C1 DENND4B DNTT FAM135A FAM216A FLNA FPR3 FSTL3 FUT6 GALNT14 GRP H2AZ1 HDAC9 HTATIP2 IDH1 IFI30 INSC JUP KCNT2 KIAA1217 KIF18A KIF26B KLF2 LAIR1 LAYN MAP4 MAPK14 MAPK6 MCM10 MFGE8 NFYA NFYB NKAIN4 NME3 NRIP3 NVL OTUB1 PDLIM7 POGLUT2 PPP1R18 QPCT RAB31 REST RGS3 RND3 SFXN3 SGPP2 SGTB SLC25A29 SMS SOWAHC ST8SIA4 SVIL TCEA2 TMEM132A TNFRSF21 TUBA1A UPF3B VEGFC WNT5B XPO5 ZDHHC3 ZFC3H1 ZFPM2 ZNF267 ZNF3 ZNF410 ZWINT
Column: 12920_2020_681_MOESM1_ESM.xlsx-S3-Unnamed_13

Genes (81): ADAM19 AIRIM ANO1 ANP32A ARHGAP27 ATL3 ATP2C1 ATP6V1E1 BCL3 BPNT1 CALHM3 CAV2 CBY1 CKAP2L CRACD CTR9 CUX1 CYP27A1 DCN DOCK11 DVL3 EIF2AK4 ENTREP3 EPCAM ERCC3 EXOSC9 FAM168A FCHSD2 FGF18 FUT3 GNA12 GTF2F2 HEPH HERC6 HOXB9 IFI44L INCENP KCTD17 KIF18B KLHL3 KRT7 MAGOH MDFI MICAL2 MRPL47 NASP NPAS2 NPTX1 PALM2AKAP2 PLEC PLXNA1 PRPF3 PSMD8 PTGES3 RGS4 RHOG RHOV RNASE6 SERPINH1 SKIL SLC15A4 SLC66A3 SORD SSPN SYNC TJP3 TMED1 TMEM138 TMEM185B TOMM40L TPRG1 UBQLN2 UCK2 UNC13D UNC5C VSNL1 YIF1B ZFP30 ZFP37 ZNF365 ZNF821
Column: 12920_2020_681_MOESM1_ESM.xlsx-S3-Unnamed_14

Genes (80): ABHD16A ABR ACTR5 ANAPC1 ASAP2 BAIAP2 C14orf119 CD59 CDC37 CLDND1 CLTA CMTM1 COL3A1 COL4A2 CSNK1A1 CTSB CTSO DARS1 ERCC6L FADD FGF1 FIBCD1 FSD1L GALNS GAS2L1 GPR180 HK1 HOXB5 ICMT IGFBP5 IL13RA1 INPP5F INTU ITSN1 KCNK6 KDSR MAP4K2 METTL21A MRC1 MYL9 MYO1D NOP58 PARP4 PIGW PLOD1 PLXNC1 POLQ PPP3R1 PRIM2 PROCR PSMD4 RARB RGS1 RGS16 RHPN2 RNF128 RRAS SARNP SCIN SCRIB SHKBP1 SKP1 SLC25A32 SLC26A9 SLC38A6 SMG5 SNRPD3 SNX16 SPARC SPATS2L TADA1 TBK1 TCEAL4 TGFA TM6SF1 TNFRSF10A TRAF2 TRAK1 UHRF1 VSIG10L
Column: 12920_2020_681_MOESM1_ESM.xlsx-S3-Unnamed_15

Genes (78): ABLIM1 ACTN4 ADAM23 ANK1 ARHGAP26 ARPC1B ATP6AP2 ATP6V1C1 BCAS1 BCO2 CA13 CAB39 CANT1 CCDC57 CCDC71L CDH13 CDKAL1 CEP15 CHIC1 COL4A1 CPNE8 CSPG4 CTSS CTSZ DHX37 DYNC1H1 DZIP3 ENDOD1 ERAP2 FAM50A FBN1 GMIP GPR158 GRN GRTP1 H4C3 HCFC1R1 HDAC2 HSPE1 IFT54 IFT80 IRX5 KEAP1 KIF14 KPNA3 LDLR LMNA MILR1 MND1 MRPS21 NEDD1 NEDD8 NHP2 NOP56 OAS1 OCIAD2 PAFAH1B2 PCDH7 PPP1R14C PYGL RNF111 SERINC3 SHISA5 SLC16A14 SLC38A12 SMAD7 SPATA17 SPTLC2 SYTL4 TBPL1 TCF4 TRIP4 TYMS UBE2L6 WDR1 WDR3 ZNF443 ZNF701
Column: 12920_2020_681_MOESM1_ESM.xlsx-S3-Unnamed_16

Genes (76): ABCG1 ADAM22 AGPAT5 ALAS1 ALDH3B1 ANTKMT APOC1 ATP10A BAMBI BTN2A1 BUB1 BUB3 CA5B CCDC137 CGN CHCHD1 CLP1 CNOT4 CNPY4 CXCL9 DCAF6 DDX60L DHX15 DIO2 EIF5A2 ENC1 EYA2 EZR FSAF1 FUT4 GLRX2 GNE GNPTAB GTF2A1 HELLS HES4 HLX HNMT KCNK15 KPNA2 LOXL2 LRRC34 LY75 MFSD6 MPHOSPH10 NID2 NOL12 NRXN2 OAS3 OLFML1 OPTN PACRGL PDPN PKIB RAB5C RCN3 RFC3 RHBDF2 SH3D19 SIPA1L1 SNRPB SPTBN2 STIP1 SYNPO TAOK1 TDO2 THSD4 TMEM14B TOR1B TP53RK TRMT112 UBE2Q1 VAV1 XAF1 XRCC5 ZFAND2A
Column: 12920_2020_681_MOESM1_ESM.xlsx-S3-Unnamed_17

Genes (76): AGPAT4 ANAPC7 ANXA3 ASS1 ATIC BAG4 CASP8AP2 CCNDBP1 CD55 CENPK CHMP2B CLIC4 CPOX CRYM CSRNP2 CTSC DBF4B DYNC2I1 E2F7 EFCAB3 EIF4G2 ERICH1 EVI2A FAM20A FEN1 FLOT1 FLRT3 GJA1 HLA-G HOXB8 IFITM3 ILKAP KLHL12 LIG4 LMNB1 MACROH2A1 MARK2 MR1 MRFAP1L1 MSL1 NDUFA12 NID1 NUAK1 OAS2 PARD3B PEX11B PMEPA1 PRKD1 PRMT3 PROS1 PTPRE RALB RARRES1 REEP3 RMI2 RPE SERPINA3 SLC44A2 SPRR1A STK38L STX7 TCEAL7 TMEFF1 TNFAIP6 TOP6BL TP53I13 TPX2 TSHZ3 TSPAN15 UBA3 VMA22 ZKSCAN5 ZNF341 ZNF530 ZNF614 ZNHIT6
Column: 12920_2020_681_MOESM1_ESM.xlsx-S3-Unnamed_18

Genes (76): ABCA13 ALG10 AMDHD2 ARL14 ATP6V1B2 C1orf162 CASK CBX3 CDKN3 CH25H COL22A1 DOCK7 DPY19L4 EMB ENG FCRLB FTH1 G2E3 GALNT1 H2AC17 H2BC12L H2BC15 HLA-DPA1 HMMR HNRNPM HOXA7 IER5 IFIT3 IFITM1 IGSF6 IL10RB ITPA KCTD13 KLF8 LEO1 LGALS1 LGALS3BP LMCD1 LRIG2 MET MRC2 MRPS7 MST1R MUC20 MYL12B NDE1 NSL1 OXTR P2RY2 PDCD10 PDE4DIP PLK4 PSMD1 PSMD14 RASA3 RHOBTB1 RIC8A RUVBL1 SERINC5 SFR1 SLC39A10 SLC47A1 SMAD3 SMARCE1 SNRPD2 SPRING1 SPTLC1 SSH1 TAF7 TK2 TMBIM1 TMEM14A TMUB2 TSPAN3 TTC8 ZNFX1
Column: 12920_2020_681_MOESM1_ESM.xlsx-S3-Unnamed_19

Genes (76): ACTN1 AFF4 AHNAK AK5 ATP10D BICD2 BLOC1S3 C12orf43 CAMK2N1 CARD6 CAST CDCA8 CDCP1 CEP128 COPS7B CPSF3 DCBLD2 DCPS DIAPH3 DNTTIP1 EFCAB11 EFNA4 ENTPD2 F12 F2RL1 FAM114A1 FOXJ1 GANC GNA13 GSPT2 H4C8 HSF1 IFIT2 ITGB2 JAM3 KCNK2 KIF2C KIF3A LAPTM4A LYSMD3 MARK4 MARVELD1 MBTPS2 MRPS5 MVP MYL12A NKD2 PAPPA PCTP PPIC PRC1 PSMD10 PTGS1 PTK7 PTRH2 RAB28 RALA RBFOX2 RNF145 SHCBP1 SHOX2 SIRAL2 SLC6A20 SMAD2 TAF2 TCF12 TGFBI TMEM141 TRIP6 TRRAP TSLIG3A TTC9C UBR4 UGCG UNC93B1 VPS25
Column: 12920_2020_681_MOESM1_ESM.xlsx-S3-Unnamed_20

Genes (75): ADCK2 ADNP AKIRIN2 ANKRD50 ARHGAP21 ATF2 BCL2L12 BRCA2 C1S CCDC80 CCNE1 CDC20 CDT1 CFAP263 CHM CHST11 CISD1 CTSK CYB5R3 DIAPH1 EFNA1 ESM1 FRMD6 FSCN1 GLB1 HMGB3 HMGCS1 IFIT1 IFITM10 JKAMP KCTD1 KLHL20 LRWD1 LY96 MMP8 MOB4 MPZL3 MSRB2 NOTCH3 NRP2 NUP62CL PABPC4L PIAS3 PLAAT3 PMCH POGLUT3 PRMT2 RAB27B RAP1B RASSF1 RB1 RBM28 RFC5 S100A5 SAC3D1 SH3RF1 SKAP2 SLC24A1 SLC9B2 SNX12 SPHK1 SULF2 SUN1 TGFBR1 TIGD2 TMEM67 TMEM87A TMTC2 TULP3 UHMK1 ZC3H3 ZMYND19 ZNF473 ZNF513 ZNF792
Column: 12920_2020_681_MOESM1_ESM.xlsx-S3-Unnamed_21

Genes (73): ANXA4 ARF4 ARL6IP6 ATG16L1 AXIN2 BAIAP2L1 C1R CBLC CDC25B CDC42SE1 CETN3 CMTM6 CSTF2 CYTH2 DDX28 DNAJC17 DYNLT1 ENOX2 EPHA3 FABP6 FNDC1 GAL3ST4 GALNT5 GASK1B GMFB GPR68 GSK3B GTF2H4 IRF7 KCTD5 KIF15 KIF23 KRAS LACTB LIMK2 LRRC45 LUM MAFG MAP4K5 MCC MEA1 MED29 MRPL4 MYD88 NAGK NMI NUFIP2 NUP107 OGFOD1 OLFML2B PIK3C2G PLA2G4A PLAUR PLS3 PPARD PRAF2 PSMA3 RFC4 RNF32 RRM2 RTN4IP1 RUSC1 SDCBP SDF2 SHB SMG9 SNRPF SPECC1 TMEM65 TNFSF9 TRIM7 TSLP ZBTB35
Column: 12920_2020_681_MOESM1_ESM.xlsx-S3-Unnamed_22

Genes (71): ACP5 ADAM9 ATP8B3 C1RL CALU CBX1 CERS2 CLK2 CYBA CYBRD1 DRC12 DSG3 DYNLT3 EGLN3 ELK3 EPHA1 EPYC FAT3 GALNT3 GNS GOLGA7B GTF2H1 HECTD2 HLA-DMB HSPB1 IRS1 JAG1 KIF11 LRIG3 LRRC69 MANBA MED21 MICAL1 MPV17 MSN NSMCE2 NXF2 NXT1 PARN PHYHIP PLA2G15 PLXNB2 PNPLA3 PPL PPP1R7 PTCD2 RASGRF2 RCN1 RIF1 RSPH9 SERPINF1 SGCB SLC16A4 SLC75A1 SNRPE SNX10 SP3 TMEM68 TNFRSF10B TNFRSF1B TRIM6 TXN UBC UBXN10 VWDE WDR44 WDR90 ZFYVE21 ZNF311 ZNF738 ZWILCH
Column: 12920_2020_681_MOESM1_ESM.xlsx-S3-Unnamed_23

Paper: PMC7119297 (part 1 of 2)
